Paper: PMC10287695
Source: Rummagene, which extracts columns of genes from supplementary tables. Genes are given as human symbols even where the study used another organism, and not in the table's order.

Column: 41467_2023_39444_MOESM7_ESM.xlsx-Table_1-Unnamed_36
Genes (6): C9 C2 C3 C4A C5 C6
